Paper: PMC3819743
Gene lists read by software from the paper's tables and supplementary files (Rummagene). Names were converted to human gene symbols, whatever the organism studied; row order is not kept.

Column: 1471-2121-14-47.nxml--Unnamed_0
Caption: cellular compartments. From the total list of proteins found to interact with phosphoproteins (Table **1**)  Transcription factors predicted to interact with phosphoproteins found in MS experimentsBARD1BMI1CBX3CTNNB1HIC1HMGA1HNF4AID3KDM5BMAZMTA1MYCNFATC1NFKB1PPP1R13LSIAH2SMAD3SOX4SP1SREBF1TFDP1TGFB1I1TLE1YAP1CBX4E2F4
Genes (26): E2F4, ID3, TLE1, BMI1, TGFB1I1, CTNNB1, SP1, MTA1, SOX4, SIAH2, YAP1, CBX3, MAZ, HMGA1, PPP1R13L, KDM5B, BARD1, SMAD3, TFDP1, SREBF1, NFKB1, MYC, HIC1, HNF4A, CBX4, NFATC1

Column: 1471-2121-14-47-S4.docx-0-Additional_File_4_Ingenuity_Protein_network_analysis_for_the_phosphoproteins_found_in_MS_experiments
Caption: total list of proteins found to interact with phosphoproteins (Table 1 and Additional files **4**)  Additional file 4Network of proteins which were found to interact with phosphorylated proteins found. The list of phosphoproteins found were subjected to Ingenuity Pathway Analysis (IPA) to investigate probable protein interactions for each cellular compartment. Proteins described to be transcription factors were selected to investigate the activation of osteoblast related genes by quantitative real-time PCR  Click here for file
Genes (128): MTA1, AMIGO2, TNC, CCND1, SP1, PTBP1, AGTR1, BARD1, HNF4A, HMGA2, KDM5B, GSTA5, NHERF2, CASP4, BIN1, CLNS1A, CTNNB1, SREBF1, TFDP1, ITGA2, EZR, PPP2R2B, MCM5, RPLP0, IL7R, IL15RA, RELN, ECT2, TMPO, KPNA3, YAP1, CDC6, ACSL1, CYP51A1, MYC, DAB2, TLE1, HIC1, TNFSF14, MAZ, BNIP3L, TSPO, CANX, ID3, PLS3, PPP1R13L, CIDEC, VIM, SMAD3, IL2RG, RPLP2, IQGAP1, SERPINA1, SH3KBP1, PTH1R, CFTR, PMP22, NHERF1, HMMR, TNFAIP8, MARCKSL1, PSIP1, PLA2G4A, CYP24A1, LGALS8, AFP, NEDD4, MAP4, CBX3, MARCKS, CYP7B1, BMI1, NR3C1, DVL2, ACVR2A, NOLC1, ACLY, GPX2, LIMA1, CDCA7L, DAG1, MAD2L1, NAA10, NR1I3, DNMT1, LRP2, MAP1B, WNT5A, JAM2, PIK3R3, LMNA, E2F4, NFKB1, SCNN1A, TGFB1I1, SOX4, BMF, CRAT, HMGA1, CLCF1, TCOF1, FHL1, HNRNPK, SFRP1, PRMT1, F2R, WNT4, AKAP12, NDC80, PALLD, AHNAK, DVL3, BCL2, TP53BP2, LGALS3, EPB41L1, PPP2CA, PLEC, MCM2, SIAH2, NMT1, NFATC1, HSP90AB1, MCM3, CBX4, MYH9, DUSP16, TOP2A
